Source: Rummagene, which extracts columns of genes from supplementary tables. Genes are given as human symbols even where the study used another organism, and not in the table's order.

Genes (12): MAP2K7, F2, VWF, RAF1, F7, FGB, FGA, MAPK1, MAPK14, AKT2, MAPK8, FGG
Column: marinedrugs-22-00439.nxml-Table_2-Protein_Target

Paper: PMC11509512
